Gene lists read by software from the paper's tables and supplementary files (Rummagene). Names were converted to human gene symbols, whatever the organism studied; row order is not kept.

Genes (26): DMRT3, RAET1G, PRB2, RNF212, TPM4, TTC34, ZNF879, MSI1, TRPS1, PPP1R9A, CHN1, GRAP, NOC3L, ZNF34, WNT5A, MMP19, ZNF785, COLGALT2, RBPJ, CAMSAP2, DBN1, RGS17, FAAH, PLXNC1, ZNF44, SLC16A6
Column: 41392_2023_1511_MOESM2_ESM.xlsx-E6b_Regulatory_unit_top_genes-Unnamed_612
Caption: to various clusters using well-established sets of marker genes (Fig. 3c and Supplementary Data **1**)  Supplementary Data 1

Genes (50): NOL8, RGS12, PTGES3, HNRNPU, RSRC2, MATR3, ABCE1, TUT4, HNRNPDL, N4BP2L2, SDCCAG8, PNRC1, NAP1L1, SUPT16H, SRSF4, CUL1, FST, NRDE2, LAMC2, SRSF1, TNFAIP8, UTRN, DDX27, DNAJA2, UBE2S, RBM39, LARS1, YWHAE, AASDH, HNRNPC, FXR1, DDX24, WDR70, KCTD13, PPP1R10, PAK2, NONO, TMEM69, HNRNPA1, SMARCA5, BCLAF1, TPR, SPEN, ESF1, UPF2, MRFAP1, RUFY1, HNRNPA2B1, NUCLEOLIN, EIF1B
Column: 41392_2023_1511_MOESM2_ESM.xlsx-E6b_Regulatory_unit_top_genes-Unnamed_613
Caption: to various clusters using well-established sets of marker genes (Fig. 3c and Supplementary Data **1**)  Supplementary Data 1

Genes (46): CLMB, SRSF11, TDG, SPRR2D, TRAPPC3, ARTN, ABCA12, S100A2, SPRR2A, TARS3, UQCC1, NAA35, SPRR2E, FOSL1, RTKN2, SERPINB1, ABTB3, SPRR1B, DSC2, EDEM3, DSG3, SPRYD3, SFN, S100A14, EDN1, CYB5R2, KRT6A, CLDN4, SERPINB5, ERP27, GANC, OVOL1, UBE2S, SACS, HAS3, RAB38, NDRG1, IL33R, ZNF195, CRLF3, MYBL2, TGM1, SPINK6, SERPINB2, KRT6B, TFAP2A
Column: 41392_2023_1511_MOESM2_ESM.xlsx-E6b_Regulatory_unit_top_genes-Unnamed_614
Caption: to various clusters using well-established sets of marker genes (Fig. 3c and Supplementary Data **1**)  Supplementary Data 1

Genes (45): MANF, CCDC69, CXXC5, NUDCD3, SDF2L1, NHERF2, CEACAM6, TMC5, PPM1K, ZNHIT6, SLCO2A1, SEC61A1, GFOD1, TMEM210, IGLL5, NEURL4, C3, RRBP1, DERL3, MESP1, KCNK5, ATP10B, CIT, SERF1A, IL1R1, PAQR4, BTN3A3, MLEC, RAB37, ERLEC1, KCTD6, MYL11, ELOVL5, GUCY1B1, FUT2, RAD51D, CREB3L2, STEAP4, SRPRA, SORD, LYPD2, MUC1, MUC4, ADGRV1, GPR160
Column: 41392_2023_1511_MOESM2_ESM.xlsx-E6b_Regulatory_unit_top_genes-Unnamed_615
Caption: to various clusters using well-established sets of marker genes (Fig. 3c and Supplementary Data **1**)  Supplementary Data 1

Genes (34): EVI5L, TIMP3, ANO7, USP20, FSD1, TTC6, TIMELESS, FASTKD3, DONSON, METTL2B, HUNK, MTRF1, RCN3, TRPV3, RWDD2A, HTRA3, SUMF1, TRAPPC13, DAGLB, SAMTOR, C15orf61, ANKRD49, ZFP91, ZNF585A, TLCD3B, EXOSC8, MUTYH, AGMAT, NEUROD2, MED26, ADCK2, ADGRL1, TLR3, PC
Column: 41392_2023_1511_MOESM2_ESM.xlsx-E6b_Regulatory_unit_top_genes-Unnamed_616
Caption: to various clusters using well-established sets of marker genes (Fig. 3c and Supplementary Data **1**)  Supplementary Data 1

Genes (39): VPS26B, SOX13, CCDC66, ARHGAP17, COG3, TAB2, PPP2R2B, RFX1, AASS, TAF1A, CD36, ZNF10, MAPK8, LOX, PABIR2, PAXBP1, ADPRHL1, SCX, OTUD6B, MBD5, RAPGEF1, AP4B1, GNAI1, DYRK1A, RUFY4, RILPL1, PTER, CYP2S1, LETM2, MDFIC, AFTPH, ATL1, MYBBP1A, OSBPL9, CPT1B, ST6GAL2, SPTBN4, VPS54, ATAT1
Column: 41392_2023_1511_MOESM2_ESM.xlsx-E6b_Regulatory_unit_top_genes-Unnamed_617
Caption: to various clusters using well-established sets of marker genes (Fig. 3c and Supplementary Data **1**)  Supplementary Data 1

Genes (35): PINX1, ANKRD12, EXTL2, ST18, SLC34A2, GDA, SCN3A, GDAP1, KLK10, CHGB, F10, VASN, NCOR1, UBN2, SHISA6, RHBDL1, MTERF1, TLCD3A, NTRK2, PEG10, NUP210, CXCR3, PUS7, EPDR1, PEX19, PHF20, RHOF, RNF34, PTPN9, NEB, WDR89, SLC38A5, PRIMPOL, UPK3B, ZNF43
Column: 41392_2023_1511_MOESM2_ESM.xlsx-E6b_Regulatory_unit_top_genes-Unnamed_618
Caption: to various clusters using well-established sets of marker genes (Fig. 3c and Supplementary Data **1**)  Supplementary Data 1

Genes (48): SPRR1B, TLR6, C1orf116, TIAM1, ZDHHC13, GALNT5, SPRR1A, SERPINB13, ANKRD22, ACVR2A, GRHL1, DCLRE1C, CEACAM6, CUL3, DEFB1, MET, AP5Z1, LIPH, PKP1, EPHX3, SFN, OCLN, IVL, LMO7, KCNJ12, GPAM, PRSS3, GPRC5A, STEAP4, CAPN14, IRS1, AMIGO1, ADGRF1, RBP1, MDGA1, HERC6, CDKN2B, SLC19A2, PIGM, TTC9C, EVPL, TRIM29, IGSF3, ZC3H4, MREG, MACC1, LYPD3, MUC1
Column: 41392_2023_1511_MOESM2_ESM.xlsx-E6b_Regulatory_unit_top_genes-Unnamed_619
Caption: to various clusters using well-established sets of marker genes (Fig. 3c and Supplementary Data **1**)  Supplementary Data 1

Genes (50): TEK, RAB11FIP5, SLC30A1, S1PR1, OLFM1, GIMAP4, HMGCL, ADGRA2, CRIM1, EXOC6, TMTC1, AQP1, SAMD5, THSD4, PTPN14, MAMSTR, HEG1, ABCB1, DLL1, LGMN, EBF1, PTPRM, RERGL, RYR3, TPO, CCDC68, ZNF521, TAOK2, PALD1, TAMALIN, C1orf115, ADIRF, NUAK1, LBH, PPM1K, NR2F2, MCTP1, PHYKPL, STMN3, JAG2, ITGA6, NFIB, CALCRL, MCAM, CAVIN1, CRLF1, ARL4A, ZFP36L2, LHX6, ADH7
Column: 41392_2023_1511_MOESM2_ESM.xlsx-E6b_Regulatory_unit_top_genes-Unnamed_620
Caption: to various clusters using well-established sets of marker genes (Fig. 3c and Supplementary Data **1**)  Supplementary Data 1

Genes (47): FAHD2A, ERV3-1, ID4, SHMT1, LRRC26, EEF1D, PFAS, GAMT, CHI3L2, VWDE, MEX3A, SMIM1, GPR155, HYKK, CIRBP, SOX4, NT5C3B, PHB1, PHGDH, PRB1, LARGE2, ECHDC3, DAB1, SERTAD4, POU2F3, DLK2, BEX2, CAPN12, AVIL, HES6, GSTA4, MYC, LGR6, RAB4A, HP, STATH, RGS13, ASCL2, ELF5, PEBP1, HOMER3, BEX4, ZNF169, PABPC1, MACROH2A2, EIF3E, SLC1A5
Column: 41392_2023_1511_MOESM2_ESM.xlsx-E6b_Regulatory_unit_top_genes-Unnamed_621
Caption: to various clusters using well-established sets of marker genes (Fig. 3c and Supplementary Data **1**)  Supplementary Data 1

Genes (44): FAM177B, CHSY1, ZFP30, ARG2, SOX8, SLC19A3, TMEM175, CACNB3, ATXN7L1, MSC, MAP1S, ID4, DLEU7, PLEK2, GABRB3, CDK11B, E2F5, FNTB, ZNF341, ZNF324B, AP1G2, FAM220A, IGIP, HUS1, HLX, CNTNAP3B, SNRNP48, ARSA, BICC1, FMN1, RIOX2, LRRC57, ASPHD1, MEN1, PLAGL2, ARFGAP1, ZGLP1, ZBED8, PON3, MAPKBP1, ZCCHC24, BICD1, TGM1, L3HYPDH
Column: 41392_2023_1511_MOESM2_ESM.xlsx-E6b_Regulatory_unit_top_genes-Unnamed_622
Caption: to various clusters using well-established sets of marker genes (Fig. 3c and Supplementary Data **1**)  Supplementary Data 1

Genes (37): CDC27, IL17D, GFPT1, WDR7, GPC3, FIBIN, GRIA1, PFKFB4, ART5, NADK2, ITGAL, ZNF668, SLC10A7, FOXA3, PIGV, CDIPT, SLC1A4, RASGRP3, FBXO27, GALNT10, SLC10A1, TMC3, KCNJ11, RAB27A, TNFRSF19, KLRC2, BHLHE41, ZCCHC3, ESYT3, EDEM3, GPATCH2, HHATL, OBSL1, WASF1, IFT56, RYR2, GRM5
Column: 41392_2023_1511_MOESM2_ESM.xlsx-E6b_Regulatory_unit_top_genes-Unnamed_623
Caption: to various clusters using well-established sets of marker genes (Fig. 3c and Supplementary Data **1**)  Supplementary Data 1

Genes (38): CCK, FBXO33, ANO3, LY75, RNGTT, TM7SF3, SLC16A12, FEM1B, ERMN, ZBED4, KIN, SART3, GIPC2, ADAT2, PXK, ATP12A, TIPARP, SMARCA2, PTPN14, SDE2, MTM1, ELF2, ZNF180, CD163L1, LRRC9, PON3, ATF7IP, NUP205, TEX46, SETMAR, HSD17B13, LAMA3, RTN4IP1, ITGA9, TMEM178A, CYP2U1, NUP88, SYNE1
Column: 41392_2023_1511_MOESM2_ESM.xlsx-E6b_Regulatory_unit_top_genes-Unnamed_624
Caption: to various clusters using well-established sets of marker genes (Fig. 3c and Supplementary Data **1**)  Supplementary Data 1

Genes (45): ZNF544, NDUFAF3, ERCC1, MAZ, CEP120, CCNO, COASY, USP13, CCDC14, PRADC1, TMPO, CEP78, MT3, HES6, CEP128, E2F7, MAP7D3, PLAAT1, CCDC74A, NDC1, ERLN, PCM1, PHF7, NPHP4, ATG16L2, NEK4, CDK2AP2, DNMT1, ZNF211, DHFR, TCF7, C1QTNF3, ZBTB21, PRRT2, CDC20B, ZBTB17, FRZB, DPY19L1, COX20, AP2B1, CIMIP5, OTUD4, UTRN, AZU1, REPIN1
Column: 41392_2023_1511_MOESM2_ESM.xlsx-E6b_Regulatory_unit_top_genes-Unnamed_625
Caption: to various clusters using well-established sets of marker genes (Fig. 3c and Supplementary Data **1**)  Supplementary Data 1

Genes (42): EVL, ABCB8, PNMA8A, PHOSPHO2, PLCE1, E2F7, DEUP1, PSIP1, PCSK6, CEP57L1, CPSF1, IQCC, NEK2, C12orf60, ANLN, CCDC34, PDK4, AP2B1, KDM1A, USP31, NBPF1, ACVR2B, CEP76, YIPF2, ERCC6L, AADAT, UTRN, ZCWPW2, TCEANC2, HSPA4L, RIBC2, SNAPC1, H2BC11, GPR83, RASSF2, CEP120, USP13, HYLS1, ISYNA1, PLK4, CKAP5, CXXC1
Column: 41392_2023_1511_MOESM2_ESM.xlsx-E6b_Regulatory_unit_top_genes-Unnamed_626
Caption: to various clusters using well-established sets of marker genes (Fig. 3c and Supplementary Data **1**)  Supplementary Data 1

Genes (42): ACSL6, CGNL1, ROPN1B, PHLDA1, DLX5, LYZ, CHRM1, PYCR1, FBXO6, THEM6, S100B, GMPR, FCGBP, HP, KRT8, APIP, FIGN, KCNN4, KDELR3, PPP1R1B, DMRTA1, PRR4, ID4, GATM, NDRG2, DMBT1, CUTC, AZGP1, S100A1, PHB1, PPIE, SLC12A2, MUC5B, FOLR1, NKX3-1, LTF, CCL28, C3orf70, ETV1, BPIFB2, MAOA, SLC13A2
Column: 41392_2023_1511_MOESM2_ESM.xlsx-E6b_Regulatory_unit_top_genes-Unnamed_627
Caption: to various clusters using well-established sets of marker genes (Fig. 3c and Supplementary Data **1**)  Supplementary Data 1

Genes (47): ERCC6L2, TPR, SH3BP5, PRKDC, CHD6, CAPN7, SMARCA5, MMAA, LARS1, WWTR1, LCOR, ROCK1, BAZ2B, PPP2R5B, CLK3, SYNE2, N4BP2L2, ARID4B, ATF7IP, ATRX, GIGYF2, CENPC, RSRP1, PIGN, ZNF638, MEF2C, TRIP11, ANKRD11, HEY1, UTRN, MYO9A, BAZ1B, BCLAF1, NIPBL, ASH1L, ZMYM4, GOLGB1, BDP1, BMAL1, PCF11, SETD2, VPS13C, FIP1L1, ZNF92, ARGLU1, SKIC3, SMC5
Column: 41392_2023_1511_MOESM2_ESM.xlsx-E6b_Regulatory_unit_top_genes-Unnamed_628
Caption: to various clusters using well-established sets of marker genes (Fig. 3c and Supplementary Data **1**)  Supplementary Data 1

Genes (47): FCGR2B, C1orf54, GPR34, ADAP2, HLA-DQB1, C1QC, SCN4B, HLA-DPB1, ABI3, RNASET2, NPC2, RGS10, CLEC4A, HLA-DPA1, RNASE6, SLC40A1, FCER1A, NAF1, HLA-DQA1, HLA-DMB, ADORA3, MERTK, NTRK2, CALHM6, CD72, RB1, LGMN, CD74, SELENOP, FGL2, QPRT, IGSF6, S100Z, MPEG1, PLD4, NCF1, HLA-DQB2, CRLF1, RAB32, RCSD1, TBXAS1, HSPA6, OTULINL, CX3CR1, MS4A6A, ASCL4, CST3
Column: 41392_2023_1511_MOESM2_ESM.xlsx-E6b_Regulatory_unit_top_genes-Unnamed_629
Caption: to various clusters using well-established sets of marker genes (Fig. 3c and Supplementary Data **1**)  Supplementary Data 1

Genes (38): EPHA2, ZNF701, MXRA5, LAMB3, PFKFB4, ULK3, TNFRSF12A, C1orf167, DHX37, FOXN1, AMT, EXOSC7, JDP2, MDFI, RFC3, BCAT1, PTGR3, EFNB2, ZNF213, UNC13B, ZFP30, SACK1A, DGCR8, LAMA3, LTK, HRH1, RPS6KA5, CITED4, SUB1, CD79A, EPHB2, VTN, ADGRF5, RBBP4, ADRB2, PLD3, SNPH, NXPE3
Column: 41392_2023_1511_MOESM2_ESM.xlsx-E6b_Regulatory_unit_top_genes-Unnamed_630
Caption: to various clusters using well-established sets of marker genes (Fig. 3c and Supplementary Data **1**)  Supplementary Data 1

Genes (32): KIAA0040, FLT1, HMGCS2, ELP1, PTCD2, ZNF43, ANO10, SEC14L5, HEY1, ABCF3, ELP3, CCBE1, HTR1F, CRYBG3, TGFB2, GLI2, NOTCH3, PDE1C, MUC2, PUM3, ZNF107, ZNF789, MED9, ZNF195, MTF2, DNM3, HCAR1, ALKBH8, MMP3, RFC4, RDH11, MAPT
Column: 41392_2023_1511_MOESM2_ESM.xlsx-E6b_Regulatory_unit_top_genes-Unnamed_631
Caption: to various clusters using well-established sets of marker genes (Fig. 3c and Supplementary Data **1**)  Supplementary Data 1

Genes (51): FAM13C, CAV1, PASK, RUNDC3B, CD200, PPFIBP1, KANK3, GASK1B, KBTBD7, PLPP3, RGCC, DLC1, LPAR6, NR5A2, RBP7, EDNRB, TM4SF18, HIF3A, ITGA1, SLC14A1, PLVAP, PLPP1, ID3, ACKR1, CCDC85B, TMEM204, ARHGEF15, COL4A1, GPR146, LDB2, MYCT1, COL15A1, P2RY8, RAPGEF4, ERG, ECSCR, DIPK2B, EMCN, CYYR1, GNG11, GJA1, ADGRL4, BTNL9, RAMP2, FAR2, FAM110D, MEF2C, ACE, ST6GALNAC3, ITM2A, GIMAP5
Column: 41392_2023_1511_MOESM2_ESM.xlsx-E6b_Regulatory_unit_top_genes-Unnamed_632
Caption: to various clusters using well-established sets of marker genes (Fig. 3c and Supplementary Data **1**)  Supplementary Data 1

Genes (35): IL26, B9D2, ZNF599, HEATR5A, CCDC138, NPPC, GPR135, TCTN2, PRKCE, CCNA1, AZU1, SKP2, KLHDC9, CAMSAP1, LRRC75A, FAM216A, KRT81, STAR, TXLNB, DYDC1, CCDC171, ZNF749, TYW2, IZUMO4, VEPH1, SLC25A4, C22orf15, ZNF311, CPLANE2, ZNF584, LDHC, CKAP2L, EPPIN, EVL, THAP3
Column: 41392_2023_1511_MOESM2_ESM.xlsx-E6b_Regulatory_unit_top_genes-Unnamed_633
Caption: to various clusters using well-established sets of marker genes (Fig. 3c and Supplementary Data **1**)  Supplementary Data 1

Genes (32): CHRNA5, FGD2, WDR17, GAS2L3, ADAM17, ADAMTS15, ZNF853, AGPAT5, PLA2G6, SPACDR, ZNF823, HSD17B3, ZNF699, SLC6A12, RNASEH2A, ADGRE1, C10orf67, ZDHHC19, SLC2A6, SERPINI2, AXDND1, MAST1, ABCB4, GFI1, HTRA3, TEX2, NKRF, SAMD13, DRAXIN, EMX2, TAF1, NEDD4
Column: 41392_2023_1511_MOESM2_ESM.xlsx-E6b_Regulatory_unit_top_genes-Unnamed_634
Caption: to various clusters using well-established sets of marker genes (Fig. 3c and Supplementary Data **1**)  Supplementary Data 1

Genes (33): REEP6, ZNF544, PDE10A, TMEM191C, DROSHA, IFT54, ZNF574, IQCC, GTF3C5, METTL4, SAG, KCTD7, PVR, CDCA5, MUC12, TPPP, FAM221B, PEX1, DENND1A, ASF1B, C5, CDKL2, PPP1R2, AMOTL1, CYP4B1, MRFAP1, MAGI1, RSPH10B2, PDK4, KATNIP, UBE2O, TMEM254, P2RX6
Column: 41392_2023_1511_MOESM2_ESM.xlsx-E6b_Regulatory_unit_top_genes-Unnamed_635
Caption: to various clusters using well-established sets of marker genes (Fig. 3c and Supplementary Data **1**)  Supplementary Data 1

Genes (31): IFITM2, PAX1, PPT2, CLUL1, PIM2, MZB1, ZNF559, PRDM16, WDR17, HPX, MEGF10, SMOC2, CYBA, LMO3, FAM181A, IP6K2, ISY1, SLA2, FADS3, SKAP1, VPS41, POMGNT1, RNF212, PRKG1, SOHLH2, TMEM225B, VTCN1, ZNF497, UNC119, ITM2C, C5orf63
Column: 41392_2023_1511_MOESM2_ESM.xlsx-E6b_Regulatory_unit_top_genes-Unnamed_636
Caption: to various clusters using well-established sets of marker genes (Fig. 3c and Supplementary Data **1**)  Supplementary Data 1

Genes (45): MYO1G, ADAM8, INSIG1, PDE4DIP, REL, ARHGAP22, ADAM19, EPC2, ARID3A, GPR132, SLC9A7, ARL5B, RGS2, CCL22, RELB, AFG2B, LAMP3, CEACAM4, G0S2, RGCC, PDE4B, FYN, CFLAR, NR4A3, NPIPB5, PPP1R3B, NBN, GPR183, RELT, MALT1, CST7, LGALS2, GRAMD1B, MCOLN2, REV3L, MOB3B, IL7R, NMB, SLC16A10, TNFRSF9, CCNH, WDR17, NFKB1, IL18BP, DRGX
Column: 41392_2023_1511_MOESM2_ESM.xlsx-E6b_Regulatory_unit_top_genes-Unnamed_637
Caption: to various clusters using well-established sets of marker genes (Fig. 3c and Supplementary Data **1**)  Supplementary Data 1

Genes (48): SVEP1, MFAP4, A2M, ADH1B, FBLN1, ABCC3, FBLN2, C1QTNF7, GPC3, TCF21, DPT, TIMP3, RCN3, GDF10, ZFP36L2, MCMDC2, C1S, PODN, PI16, C1QTNF2, MMP23B, DCN, FBLN5, AEBP1, OSR1, LUM, SCARA5, LTBP2, C1R, FGFR1, CFH, CYBRD1, GFRA1, SUOX, PLAC9, SERHL2, GLT8D2, ABCA8, SORBS1, KANK3, LTBP1, MXRA8, ADAM33, FUT8, ABCA6, CRABP2, CTSK, MMP2
Column: 41392_2023_1511_MOESM2_ESM.xlsx-E6b_Regulatory_unit_top_genes-Unnamed_638
Caption: to various clusters using well-established sets of marker genes (Fig. 3c and Supplementary Data **1**)  Supplementary Data 1

Genes (37): ZKSCAN5, FBXW10, LTK, DHX37, RAB33A, TMEM86B, PITPNM3, RECQL5, ZNF433, SHROOM1, ST8SIA4, MATCAP1, FAM221B, BCAS4, POMZP3, NLRP12, SPOCK2, ABHD15, MELTF, SNPH, CABLES2, C2CD4D, NSUN6, CNDP1, FHDC1, ATAD3C, DHX38, TGFB2, ZP3, PLEKHG4B, TMPRSS2, CTIF, SIGLEC10, LAS1L, ETFBKMT, TMEM143, TEP1
Column: 41392_2023_1511_MOESM2_ESM.xlsx-E6b_Regulatory_unit_top_genes-Unnamed_639
Caption: to various clusters using well-established sets of marker genes (Fig. 3c and Supplementary Data **1**)  Supplementary Data 1

Genes (38): NOTCH1, ANKRD44, PRICKLE1, ADARB2, CDH2, SMC2, PALMD, ABHD1, RNF175, RPP40, FDXACB1, DRD4, CAPNS2, SLC29A2, FZD6, SORCS2, B3GALT2, DOCK1, SMARCD3, CDK2AP1, SLC14A2, ZNF34, CAVIN3, AVIL, CRIP2, INSM1, SRFBP1, PLXNA1, EIF3C, RHNO1, FCRLA, TGFB1I1, ZNF683, FBN1, AGAP3, RASIP1, CNTN3, CDIN1
Column: 41392_2023_1511_MOESM2_ESM.xlsx-E6b_Regulatory_unit_top_genes-Unnamed_640
Caption: to various clusters using well-established sets of marker genes (Fig. 3c and Supplementary Data **1**)  Supplementary Data 1

Genes (42): CMYA5, CELSR1, ODF2L, MLH3, CAPN8, CLCA2, ZNF225, SCFD2, PARD3B, DHRS9, CA8, IGF2BP2, DNAJC10, MIA2, PTGFR, GALNT7, PDE8B, ING1, ATP10D, SLC16A9, MTR, RIMS1, ZNF793, UCP2, MUC5AC, ALPL, ADRA2A, GPX8, GRAMD2B, GSN, FYB2, THRB, FIGN, CCDC150, PPP1R16B, NPNT, MYO1B, ZDHHC20, PKIB, BMPR1B, EXT1, NIBAN1
Column: 41392_2023_1511_MOESM2_ESM.xlsx-E6b_Regulatory_unit_top_genes-Unnamed_641
Caption: to various clusters using well-established sets of marker genes (Fig. 3c and Supplementary Data **1**)  Supplementary Data 1

Genes (47): SEC61B, EIF1, UPP1, RWDD1, COL17A1, TRAF1, TARS1, FOXN2, ZFAND2A, KRT17, SPCS3, RCN1, FAM120AOS, BRMS1, RILP, TECPR1, TUBB6, JTB, TPT1, SELENOK, ICAM3, EEF1D, CCNG1, GABARAPL1, MTHFD2, NUS1, KLK10, MX1, GNAS, TNFRSF12A, TMED3, MYDGF, PROSER2, SSR2, SNX9, P4HB, LRATD2, SSR3, GAS2L3, KDELR1, ATF4, LRRC59, NENF, CD96, TOMM20, IFI44, XPOT
Column: 41392_2023_1511_MOESM2_ESM.xlsx-E6b_Regulatory_unit_top_genes-Unnamed_642
Caption: to various clusters using well-established sets of marker genes (Fig. 3c and Supplementary Data **1**)  Supplementary Data 1

Genes (41): FASTKD1, ATP12A, NOS2, CFI, EPHX4, TLCD5, PMM2, MTTP, SUCLA2, SLC7A4, LAPTM4A, TMEM40, CDH26, DNAJC12, ERG28, MTMR14, MS4A8, SLC5A7, KCNK15, HDAC1, ARSJ, TMEM182, RBM34, ALDH3A1, ADH7, KRT8, ALG3, ALOX15, SRBD1, SDHD, METTL2A, SCNN1B, SAMM50, CYP2C18, CD9, ACAD9, AARS1, PEX7, PANK4, AKR1B10, UCKL1
Column: 41392_2023_1511_MOESM2_ESM.xlsx-E6b_Regulatory_unit_top_genes-Unnamed_643
Caption: to various clusters using well-established sets of marker genes (Fig. 3c and Supplementary Data **1**)  Supplementary Data 1

Genes (37): KHDC1L, ZNF587B, DNM1, MRE11, ZNF566, INPP5J, MYOC, HEATR6, SHROOM2, SYTL4, UCK2, MYO15A, SACK1B, SLC11A2, PEX7, ZNF236, REM2, BTAF1, ZNF562, KDM4A, PARD6G, CPA4, GTF2H2, MT1A, MEGF6, CREBZF, ERCC8, ADRB2, PDE7B, GHDC, ZBTB21, AKR1C1, SIGLEC10, ZW10, TVP23C, LGALS7, AMMECR1
Column: 41392_2023_1511_MOESM2_ESM.xlsx-E6b_Regulatory_unit_top_genes-Unnamed_644
Caption: to various clusters using well-established sets of marker genes (Fig. 3c and Supplementary Data **1**)  Supplementary Data 1

Genes (32): ARHGAP42, TNNI3, ZNF718, SIRT5, RASAL2, POU2AF2, CWH43, IFT46, STARD4, ZFP90, UEVLD, ZNF793, ZNF584, EIF5A2, LRRC36, TRAM2, MACIR, CD226, CCDC136, CNTLN, CXorf58, DGKG, ANKUB1, PLCH2, ANKRD23, ZNF763, ZNF680, SLC12A8, NCBP3, MYBPC3, DNAJC14, SH3BGR
Column: 41392_2023_1511_MOESM2_ESM.xlsx-E6b_Regulatory_unit_top_genes-Unnamed_645
Caption: to various clusters using well-established sets of marker genes (Fig. 3c and Supplementary Data **1**)  Supplementary Data 1

Genes (49): LIMCH1, VPS13C, N4BP2, ZNF644, TNRC6B, TASOR, FOXN4, BTBD8, KIAA0586, ABCA13, MUC15, RIF1, SLFN5, GPBP1, RAB3IP, EPS8, SKIL, CEP350, ZNF638, CEP162, TLE4, ZNF675, TXNRD3, STK17A, CCDC47, CEP44, ANKRD36, LARP4, DDX39B, ESCO1, CFAP97, REV3L, NCBP3, PIBF1, MATR3, EXOC5, ODF2L, IFNAR1, REEP1, H4C8, HIPK3, RLF, PHF3, G3BP2, BLTP3B, NIN, SYNE2, ZMYM4, N4BP2L2
Column: 41392_2023_1511_MOESM2_ESM.xlsx-E6b_Regulatory_unit_top_genes-Unnamed_646
Caption: to various clusters using well-established sets of marker genes (Fig. 3c and Supplementary Data **1**)  Supplementary Data 1

Genes (47): PLSCR4, NEK3, ARHGEF15, CCL28, ZNF462, GLYATL2, ZFP36L1, ZNF662, NKX3-1, MEIS2, IRF2BP2, ADGRL2, FAM171A1, WWTR1, FNBP1L, ZBTB20, PLK2, PTPRS, RARRES1, GPR155, C1QTNF4, STEAP2, RAB11FIP5, LIFR, NFIB, SOX9, TNS1, APP, HAUS4, NFIA, CLU, LIMCH1, DCAKD, FKBP9, SLC12A2, PPP3CA, NEDD9, TCF4, FOXP1, ZNF704, RCL1, ARAP3, ENDOD1, PKP4, CNN3, NR2F2, SCGB2A1
Column: 41392_2023_1511_MOESM2_ESM.xlsx-E6b_Regulatory_unit_top_genes-Unnamed_647
Caption: to various clusters using well-established sets of marker genes (Fig. 3c and Supplementary Data **1**)  Supplementary Data 1

Genes (43): PTPN22, CDH23, LYAR, ZNF589, BLOC1S3, AOC3, CAVIN2, RASSF4, BCHE, NLRC4, ZNF234, ZBTB34, SP140, C1orf56, DTNA, NEB, RNF2, AASDH, PRKACA, FAM234B, IL34, ITIH5, HOXB7, FGD5, TRIM35, POMC, ZNF654, DOK1, BANK1, ZNF365, LILRA6, CAPN3, POT1, TIMP1, HOXB6, GINS1, FLT1, ZNF337, CD160, CCR6, FAM124B, GPR85, ST3GAL2
Column: 41392_2023_1511_MOESM2_ESM.xlsx-E6b_Regulatory_unit_top_genes-Unnamed_648
Caption: to various clusters using well-established sets of marker genes (Fig. 3c and Supplementary Data **1**)  Supplementary Data 1

Genes (38): TMEM17, UQCC6, CES3, BATF2, ZNF496, RBM4B, MT1G, NIT1, LIG3, SAP30, AIPL1, TMEM209, FHOD3, LENG9, ZNF398, FAXDC2, KLF15, NEK8, RBM22, NPAS1, WDR86, SLC39A7, ATP2B4, ZNF543, POU2AF2, STXBP4, CCDC126, PDPN, MCM8, FLT3LG, CCDC160, ARG2, GNA14, PXMP4, PTPRG, NBAS, NUP210, STOML1
Column: 41392_2023_1511_MOESM2_ESM.xlsx-E6b_Regulatory_unit_top_genes-Unnamed_649
Caption: to various clusters using well-established sets of marker genes (Fig. 3c and Supplementary Data **1**)  Supplementary Data 1

Genes (51): MCM10, POLH, DNAJC9, GINS2, PARP2, TCF19, FEN1, TK1, MCM7, TIMELESS, CPSF4, E2F8, DUT, CDCA7L, CEP44, FANCI, CHAF1A, CCNE2, CHTF18, OXCT1, DSCC1, POLD3, TYMS, HELLS, BRI3BP, MYBL2, MCM5, MCM3, FAM111A, RRP8, RRM2, ZGRF1, ZWINT, PCNA, DEK, DGCR8, PCLAF, TMEM106C, WDR76, TTC28, CDCA5, MSH6, CLSPN, TRAF5, SLBP, DCK, FST, ATAD2, BRCA2, CDT1, DDX11
Column: 41392_2023_1511_MOESM2_ESM.xlsx-E6b_Regulatory_unit_top_genes-Unnamed_650
Caption: to various clusters using well-established sets of marker genes (Fig. 3c and Supplementary Data **1**)  Supplementary Data 1

Genes (46): MAMSTR, SDF2L1, ZFR2, SLC39A7, DNAJC1, RRBP1, POU5F1B, BPIFB2, MZB1, SRRM3, CCPG1, RABAC1, MANF, STEAP1, CRELD2, BOLA1, FAM177B, TOX3, PKNOX1, TXNDC15, GARIN5A, LXN, RGS2, DERL3, SCGB2A1, TUBB2A, MAGED2, MUC5AC, SEC62, RIMBP2, OS9, IGLL5, ARFIP1, HERPUD1, ERLEC1, DNAJC10, KDELR2, NIBAN1, PEMT, SRARP, OAZ3, MMP10, SLC75A1, SCARB1, ANKH, HSPA5
Column: 41392_2023_1511_MOESM2_ESM.xlsx-E6b_Regulatory_unit_top_genes-Unnamed_651
Caption: to various clusters using well-established sets of marker genes (Fig. 3c and Supplementary Data **1**)  Supplementary Data 1

Genes (43): EEF1A1, UXT, DMAC1, ZNF248, ATP5MC2, CFAP68, COMMD6, CCNI, PMVK, POLR2E, SMIM20, RAD23A, NUDT14, NDUFC1, TADA3, TMEM14C, UQCRB, EEF1B2, NACA, DNAJC4, PCBD1, BANF1, ZFTRAF1, VAMP2, YBX1, PPDPF, HIGD2A, PGAP2, PEBP1, ABHD14B, GPAA1, GSTT1, THNSL2, CIRBP, PGM1, NUDT2, NT5C3B, ZNF32, UQCC5, TOMM7, GPX4, STUB1, CHCHD10
Column: 41392_2023_1511_MOESM2_ESM.xlsx-E6b_Regulatory_unit_top_genes-Unnamed_652
Caption: to various clusters using well-established sets of marker genes (Fig. 3c and Supplementary Data **1**)  Supplementary Data 1

Genes (38): ZNF669, DIPK1B, MDFI, FAM111B, REV1, CDC25A, GNG10, PSD4, APAF1, TFAP2E, MIX23, PLIN5, KLK1, COX4I2, MMEL1, CDKN1A, FAF1, WDR33, NXT2, GSK3A, TBX19, DIMT1, VPS26B, SUCLA2, TPO, LPCAT3, SRRM3, CD96, PPIL2, NSL1, FBXL19, SAMD1, HYCC1, COL3A1, ZNF286A, PLIN4, PRODH, KATNA1
Column: 41392_2023_1511_MOESM2_ESM.xlsx-E6b_Regulatory_unit_top_genes-Unnamed_653
Caption: to various clusters using well-established sets of marker genes (Fig. 3c and Supplementary Data **1**)  Supplementary Data 1

Genes (36): TIMM50, TMEM243, ALOX15B, JUND, ACTA2, HROB, RNF223, UBE2D1, RARRES1, GLS, ZNF114, PKIA, ACTG2, PISD, NUAK1, TAGLN, DLX3, SYNPO2L, DSEL, SIN3B, PLEKHF1, CTH, RHBDD1, H3-5, NXNL2, ZBTB39, PPM1D, ZCCHC14, ARC, DKK1, STRADB, ZZZ3, FZD7, SERPINE2, CABYR, CHST1
Column: 41392_2023_1511_MOESM2_ESM.xlsx-E6b_Regulatory_unit_top_genes-Unnamed_654
Caption: to various clusters using well-established sets of marker genes (Fig. 3c and Supplementary Data **1**)  Supplementary Data 1

Genes (43): ZNF607, HECTD2, RRP12, LMNTD2, PLCH2, GPATCH1, SETD1A, ASPSCR1, ABHD15, ZUP1, CIART, TMEM94, MAN2A2, GARRE1, PDE5A, ABCB10, ANPEP, LRP3, PIP5K1C, RELL1, UBQLN4, SLC9A2, NR1D1, COL13A1, SPOCK2, ZNF550, ZNF354B, PER1, PNPLA7, CPEB3, PPARGC1A, ZNF763, SSH1, TTLL3, FAM149B1, OR1M1, FREM3, HEXD, LDB3, GPR155, KLHL12, SWSAP1, PLN
Column: 41392_2023_1511_MOESM2_ESM.xlsx-E6b_Regulatory_unit_top_genes-Unnamed_655
Caption: to various clusters using well-established sets of marker genes (Fig. 3c and Supplementary Data **1**)  Supplementary Data 1

Genes (46): ARL14, NCOR2, ABCC3, SPRR3, RNASE7, ECM1, DAGLB, CTC1, BPGM, TANGO6, LPIN1, TMPRSS2, CITED2, ARL4C, H2BC26, SPSB3, LMBRD1, CHI3L1, SGTA, ZNF628, TENT5B, FBXO32, SAMD10, IL2RG, FOXE1, TPRA1, PLEKHG4B, SDC2, GPRC5A, FOSL1, H1-2, TNS1, FAM25A, MUC21, DUSP14, PCID2, H2AC25, FUT4, UBE2D1, TMPRSS11B, AVPI1, H2AC6, TMPRSS11E, EHBP1L1, ZFYVE1, IL23A
Column: 41392_2023_1511_MOESM2_ESM.xlsx-E6b_Regulatory_unit_top_genes-Unnamed_656
Caption: to various clusters using well-established sets of marker genes (Fig. 3c and Supplementary Data **1**)  Supplementary Data 1

Genes (27): ICOS, THADA, ABCA4, TEAD2, USP9Y, LDLRAD4, H1-4, DCAKD, GEMIN8, FYN, VEPH1, E2F5, PANK1, WEE1, DEFB124, GMNC, SIRPG, ESRRG, RELL1, SERPINI2, SLC9C2, GPC4, FOXN2, ZNF730, RIMS1, DLL1, FJX1
Column: 41392_2023_1511_MOESM2_ESM.xlsx-E6b_Regulatory_unit_top_genes-Unnamed_657
Caption: to various clusters using well-established sets of marker genes (Fig. 3c and Supplementary Data **1**)  Supplementary Data 1

Genes (44): WTIP, FKBP8, GMPR, INTS15, NDRG2, GRB7, PLEKHF1, SPIRE1, ZFAND2A, MAD2L2, NAA16, AQP5, SERPINE2, PITPNC1, TF, C4orf36, DEDD2, TGFBRAP1, ZNF45, SERTAD3, ARID3B, P4HB, PLAA, PLG, POLRMT, PFKFB4, SLC25A37, ST3GAL4, FHL2, TMED3, TSC22D4, AKR1B1, N4BP3, H1-0, CHPT1, TPD52L1, CHST2, TFE3, ID4, SPNS2, TENM4, SLC36A4, ZFAND2B, BAMBI
Column: 41392_2023_1511_MOESM2_ESM.xlsx-E6b_Regulatory_unit_top_genes-Unnamed_658
Caption: to various clusters using well-established sets of marker genes (Fig. 3c and Supplementary Data **1**)  Supplementary Data 1

Genes (47): SLC37A2, CLDND1, RRAGC, LAMB3, DUSP7, RHOD, SPHK1, CITED2, CLMB, OVOL1, FOSL1, ITGA6, SBDS, TNFRSF12A, HMGA1, ECM1, HAS3, ERP27, S100A14, UPP1, ARL4C, FERMT1, TUBB6, RAB38, TRIB1, CAMK2N1, SFN, SERPINB2, MDFI, SPINT1, TINAGL1, TMEM40, LAD1, SPRR1B, S100A2, AVPI1, SREK1IP1, FST, P3H2, ARTN, EIF4A3, XCL2, CDC42EP1, ABLIM3, SERPINB5, DUSP14, IL33R
Column: 41392_2023_1511_MOESM2_ESM.xlsx-E6b_Regulatory_unit_top_genes-Unnamed_659
Caption: to various clusters using well-established sets of marker genes (Fig. 3c and Supplementary Data **1**)  Supplementary Data 1

Genes (30): KLHL29, GLI3, ADCY3, MMP15, SGSM1, MED9, TMEM45A, FOXRED1, DCAF13, ZFP41, IFI44, SEC23IP, RAP2A, UNC119, GPR137C, CASTOR1, SLC6A20, CACTIN, MS4A4E, TFR2, VPS52, GJB4, GPR37L1, CMYA5, DBT, SCAMP4, CHUK, LSMEM1, KLB, PECR
Column: 41392_2023_1511_MOESM2_ESM.xlsx-E6b_Regulatory_unit_top_genes-Unnamed_660
Caption: to various clusters using well-established sets of marker genes (Fig. 3c and Supplementary Data **1**)  Supplementary Data 1

Genes (39): PPRC1, COXFA4L2, GPR20, SEMA3G, C5orf63, SERPINB4, HIGD1B, CYP26A1, ZNF746, HIRIP3, PDGFRB, ABCC8, TBC1D25, SOX7, HEY2, MXI1, ZC2HC1A, COL18A1, STC1, RGS5, WDR17, MCM2, GGT5, LRGUK, CLGN, SERPINB7, ABCC10, BATF2, MED1, COX4I2, ZNF808, CRTC2, TTC23L, HDHD5, PCID2, PGF, NICN1, MFGE8, GUCY1B1
Column: 41392_2023_1511_MOESM2_ESM.xlsx-E6b_Regulatory_unit_top_genes-Unnamed_661
Caption: to various clusters using well-established sets of marker genes (Fig. 3c and Supplementary Data **1**)  Supplementary Data 1

Genes (35): NFXL1, TRIM68, PHTF2, CERK, SMAD4, WFIKKN1, FOXO1, SP4, SPRY2, TM6SF1, UTP20, CD163L1, TMEM71, SLAIN1, TIMP1, MS4A6A, SLC27A1, ALPK1, NCDN, SNORC, ZNF765, BTNL8, SLC24A3, PIGH, ZNF485, FCRL1, SESN3, ZNF160, PDE6G, ZNF37A, MUL1, ATAD3C, CANT1, KCTD5, PTPN22
Column: 41392_2023_1511_MOESM2_ESM.xlsx-E6b_Regulatory_unit_top_genes-Unnamed_662
Caption: to various clusters using well-established sets of marker genes (Fig. 3c and Supplementary Data **1**)  Supplementary Data 1

Genes (35): TMEM17, C18orf32, ZBTB21, C1QTNF3, KNL1, GZMB, USH1C, KIAA0586, CCDC175, FCGR3B, SKP2, ZNF667, CEBPZ, N4BP2, CCDC121, GLYATL2, RASSF2, CXCL6, ATM, KPNA5, LRRC9, UGT8, TNIK, JADE3, PDE7A, ZNF713, DPY19L2, DPY19L4, ACTR3C, CNTLN, FASTKD2, CFAP47, NOVA1, MCM9, MAK16
Column: 41392_2023_1511_MOESM2_ESM.xlsx-E6b_Regulatory_unit_top_genes-Unnamed_663
Caption: to various clusters using well-established sets of marker genes (Fig. 3c and Supplementary Data **1**)  Supplementary Data 1

Genes (45): FMOD, FKBP10, FAT4, FGL2, GK, CNTN1, NFATC4, COL8A1, MXRA8, SGCD, RGS10, C7, FZD2, SLC24A4, F2RL2, COL14A1, SLC24A3, PTGDS, RAB32, HECTD2, DTX3, CSF1R, GPC3, BGN, GPC6, TCF21, PDGFRL, ABCA8, RGN, PODN, NID2, EDNRA, PDE5A, LTBP4, C1R, GFRA1, ABCA6, CD1C, APCDD1, LGALS2, GPR68, NIM1K, TLR10, RUNX3, PALD1
Column: 41392_2023_1511_MOESM2_ESM.xlsx-E6b_Regulatory_unit_top_genes-Unnamed_664
Caption: to various clusters using well-established sets of marker genes (Fig. 3c and Supplementary Data **1**)  Supplementary Data 1

Genes (46): GPT, PHF21A, CLU, SLC25A13, DDX1, LAS1L, PRODH, PIMREG, SEMA3E, INTS4, PDZD8, TCP11L1, SERPINB5, SF3B1, ZNF408, TFPI2, MT3, MRPL58, RABEPK, GZMH, TXN, SCFD2, JAKMIP1, TACSTD2, HDAC2, FGFR3, SLC9A5, HDHD3, ABCB10, PLCXD2, FASTKD2, MS4A6E, HPDL, AADAC, PRF1, GHITM, F12, GZMB, TIGD6, RPRM, PDE1C, SRD5A1, C17orf100, SOX7, CBR1, CERS3
Column: 41392_2023_1511_MOESM2_ESM.xlsx-E6b_Regulatory_unit_top_genes-Unnamed_665
Caption: to various clusters using well-established sets of marker genes (Fig. 3c and Supplementary Data **1**)  Supplementary Data 1

Genes (44): NPL, PFKFB3, PIP4P2, SLC41A2, ACD, SLC1A3, RASGRP3, SLC3A2, MSC, SPATA2L, RAB42, DDIT3, IL10, OLIG2, PSTPIP1, CACNA1G, TLN2, SLAMF6, CLEC5A, MRC1, EPC2, SGTB, GALM, ABCB4, HS3ST2, SDS, FBXW10, ATP6V1F, IGSF6, HGF, RILPL2, SOCS3, DNAJC25, RNASEK, HNRNPLL, SLC17A5, PLA2G7, POFUT4, ARL15, HAMP, HNF1B, CCR6, ATF3, CHST7
Column: 41392_2023_1511_MOESM2_ESM.xlsx-E6b_Regulatory_unit_top_genes-Unnamed_666
Caption: to various clusters using well-established sets of marker genes (Fig. 3c and Supplementary Data **1**)  Supplementary Data 1

Paper: PMC10256976 (part 13 of 42)
